Paper: PMC9177255
Gene lists read by software from the paper's tables and supplementary files (Rummagene). Names were converted to human gene symbols, whatever the organism studied; row order is not kept.

Column: tau-11-05-627.nxml--Symbol
Caption: The drug-sensitivity scatterplot is shown in Figure 5B and the details are shown in **Table 3**  NOTCH mutation-related drug-sensitivity analyzed using ANOVAIGF1R, IRIGF1RABL, SRCEGFRSYK
Genes (12): CRYL1, DDI1, DDIT4, FGD1, IL31RA, KIF20A, MLLT1, NDNF, SLC25A23, TLCD3B, TNK2, TXNDC16
